Paper: PMC10269447
Source: Rummagene, which extracts columns of genes from supplementary tables. Genes are given as human symbols even where the study used another organism, and not in the table's order.

Column: spectrum.04769-22-s0001.pdf-1-Gene
Genes (5): CD99 GAPDH PECAM1 CD99L2 CDH5
